Paper: PMC9225015
Gene lists read by software from the paper's tables and supplementary files (Rummagene). Names were converted to human gene symbols, whatever the organism studied; row order is not kept.

Column: elife-72879-supp5.tsv--DUB
Caption: DUB (highly similar GO terms are grouped to aid in viewing the data, see **Supplementary file 5**)  Dataset integration results used to generate Figure 3
Genes (47): USP10 USP47 PRPF8 USP1 USP51 OTUD6B MINDY1 PSMD14 USP37 ZRANB1 UCHL3 EIF3F USP36 USP14 BRCC3 USP15 PSMD7 USP38 USP32 MINDY2 USP22 VCPIP1 STAMBP USP35 USP7 OTUB1 EIF3H CYLD COPS6 USP5 ATXN3 USPL1 OTUD5 TNFAIP3 USP28 BAP1 COPS5 OTULIN USP39 USP19 UCHL5 USP8 USP42 USP9X PAN2 USP18 USP53

Column: elife-72879-supp5.tsv--DepMap_coDependency
Caption: DUB (highly similar GO terms are grouped to aid in viewing the data, see **Supplementary file 5**)  Dataset integration results used to generate Figure 3
Genes (265): RUFY3 LSM5 OR2A25 EPG5 GPR173 TRIO AUNIP HSPE1 INO80E DUSP29 METTL13 SKP1 ABCE1 SF3A1 ABL1 MOXD1 HIVEP2 SNRPB UCHL5 CHEK1 WDR89 VPS36 EIF3H CERS5 TARS2 SNX1 OLFML1 SNRNP200 HAPSTR1 OTULINL FAM220A RNPC3 TUBD1 CHEK2 TRAF3 SAV1 IRF9 TAF5L ADH5 ICE2 FANCM GNAT3 SLC9A7 CCT8 KIF24 SLC26A7 CDK6 ARHGAP9 ANAPC10 C19orf33 MS4A15 NAA80 UBE2D3 EIF3M KANSL1 NUP58 RNF25 LIG4 RAD21 BCL10 TP53 PES1 STAT2 CDKN1A G3BP1 ZNF74 NF2 SNRPF EMC3 PAGE4 VPS52 GOLGA7 ACTR8 CEP120 GPRIN1 UBAP1 TIMP1 ABCD4 BBS9 IST1 NFRKB INO80 ASXL1 NCOA6 RRP12 TAF6L NFKBIA ZMAT2 VCPIP1 EIF3E CAND1 CARS1 ATG101 MDM2 WDR48 MS4A10 GNA14 LETM1 ATP6AP1 CLTC UQCC6 NEDD1 CNGB3 TIGD3 GLT8D1 KCNJ11 HECTD1 TNIP1 KCMF1 SRRT MSRB3 OCM WNK3 SYT12 RPS13 TTK DNAH5 BTG1 MDM4 BRAP HNRNPK RPS3 TEX36 NPLOC4 TIPIN FYRD1 GRK2 HGS MED26 EIF3G N4BP1 FAU TNRC6C KPNB1 GUCA1C CYBA PSMD7 FBXW7 ARL15 PTPN1 UQCRB CD2BP2 TADA2B CNFN GPS1 TFPT UBR5 PAN3 SUPT20H BABAM1 PSMA6 HSPB6 ZGPAT IKBKG UBE2C CHUK COPS8 NDUFA9 FBXL7 RPLP2 PPP2R5C UBC UBE2N SPANXN5 STAMBP RASGRP2 BDNF COPS6 USP28 ANAPC4 BUB3 AFF2 VPS37A TRHR IPO9 INO80B PLAA ORC4 THAP11 AHNAK TRIP12 MED30 PRMT3 UBE2D2 UTP23 ATM EIF4A3 OTUD5 KLHDC8B USP14 ABRAXAS2 COPS3 TNFAIP3 RAB6A IRAK1 UTP4 PPM1D APEX2 USP7 NUP50 VPS54 RPS3A POM121 COMMD6 IFNAR2 ATP2C2 ZNF146 DOK1 TGFB3 RMDN3 USP8 PSMA1 IFNAR1 MAGEH1 UBA6 ISG15 MED4 TENT5A PMPCB TMEM192 SKA3 TADA3 HIRA PTPN23 IQCF1 EIF3F ANAPC11 KMT2C UBE2E3 QSER1 APOF TP53BP1 GNAT1 IKZF4 TBCD PPM1A ATXN7 PPP4R2 EAF1 USP15 CYLD TYK2 SMU1 RAN WDFY4 RHOXF2 COPS2 COPS4 SMPDL3A OR2L5 PSMB3 INS DDIT3 TADA1 DHX37 FAAP24 UBR4 TRAF2 UBE2R2 ADRM1 RAD17 PHF5A KRT2 APEH HUWE1

Column: elife-72879-supp5.tsv--DUB_HUGO
Caption: DUB (highly similar GO terms are grouped to aid in viewing the data, see **Supplementary file 5**)  Dataset integration results used to generate Figure 3
Genes (40): USP14 EIF3H USP47 PSMD7 USP1 EIF3F OTUD5 TNFAIP3 USP7 BRCC3 USP32 OTUB1 UCHL3 COPS5 STAMBP OTUD6B USP9X USP53 USP51 USP42 USP39 OTULIN VCPIP1 USP5 CYLD UCHL5 USP8 USP10 USP36 PAN2 USP38 PSMD14 BAP1 PRPF8 USP22 COPS6 ATXN3 USP15 USP28 USP19

Column: elife-72879-supp5.tsv--CCLE_Proteomics_copressed_Gene_HUGO
Caption: DUB (highly similar GO terms are grouped to aid in viewing the data, see **Supplementary file 5**)  Dataset integration results used to generate Figure 3
Genes (186): RAB6A TFPT TARS2 PSMB3 ATP6AP1 RPS13 INO80E WDR48 RMDN3 RPS3A UBE2N VCPIP1 PSMA6 TP53BP1 TGFB3 HSPE1 TRAF3 FYRD1 UBR5 SAV1 UQCRB INO80B IKZF4 TMEM192 USP15 CDK6 VPS36 COPS6 UCHL5 ABCD4 EIF3E VPS54 MSRB3 INO80 KPNB1 NF2 SRRT BUB3 ADRM1 USP7 IPO9 CCT8 SLC9A7 CYBA COPS8 GOLGA7 CLTC UQCC6 KMT2C RPS3 NUP50 ATG101 TRIP12 UBE2C HAPSTR1 ABCE1 ATXN7 BCL10 TRAF2 PTPN1 SMPDL3A PSMD7 IST1 CHEK1 UBR4 OTUD5 TNRC6C PPP2R5C EIF3G UBE2E3 HUWE1 PPP4R2 ANAPC11 NFKBIA SKP1 VPS52 TNFAIP3 TNIP1 NFRKB IRAK1 USP8 UBE2D2 HIVEP2 COMMD6 ARHGAP9 NCOA6 TP53 LSM5 TADA2B BBS9 PRMT3 IKBKG ATM TADA1 CHUK ZNF146 HNRNPK HIRA EIF3H RAN RAD21 CEP120 GLT8D1 BABAM1 STAMBP ACTR8 ARL15 COPS4 EPG5 CARS1 NPLOC4 SNRPB PLAA PPM1A CDKN1A N4BP1 TTK PHF5A ATP2C2 USP14 ANAPC10 SMU1 RUFY3 SUPT20H CAND1 SF3A1 G3BP1 EIF3F ABL1 EMC3 CHEK2 DNAH5 WDR89 RPLP2 TAF5L NEDD1 SNRPF RNPC3 DHX37 MOXD1 PTPN23 CYLD UBA6 TRIO TAF6L KANSL1 TBCD COPS2 ZMAT2 DOK1 BRAP QSER1 EIF4A3 ANAPC4 UTP23 NDUFA9 ASXL1 PES1 SNRNP200 APEX2 RNF25 CERS5 MDM2 TIMP1 UBE2R2 GPS1 PPM1D VPS37A PSMA1 LIG4 PAN3 USP28 APEH FAU ADH5 PMPCB EIF3M RRP12 COPS3 TADA3 DDIT3 HGS GPRIN1 POM121 UBAP1 MED30

Column: elife-72879-supp5.tsv--CMAP_Gene_Name
Caption: DUB (highly similar GO terms are grouped to aid in viewing the data, see **Supplementary file 5**)  Dataset integration results used to generate Figure 3
Genes (9): IRAK1 TNFAIP3 PSMA1 NFKBIA TRAF2 STAMBP ZGPAT TRAF3 BCL10

Column: elife-72879-supp4.tsv--DUB
Caption: one tumor type more than all other tumor types (two-sided t-test p<0.05, FDR <0.1; **Supplementary file 4**)  Full t-test results for lineage sensitivity analysis of DUBs in the DepMap
Genes (48): USP39 USP36 USP50 USP38 USP6 ZRANB1 USP8 MINDY1 OTUB1 USP33 STAMBP PAN2 BAP1 USP37 PSMD14 USP35 MPND USP24 USP32 USP7 USP18 EIF3H PRPF8 USP5 USP10 VCPIP1 MINDY2 USP1 USPL1 TNFAIP3 USP4 COPS5 USP19 COPS6 USP13 EIF3F JOSD1 USP53 USP15 USP9X OTULIN UCHL3 PSMD7 CYLD UCHL5 USP14 OTUD5 USP21

Column: elife-72879-supp1.xlsx-DUB_CRISPR_library-Unnamed_3
Caption: because it was based on a historical understanding of the DUB family; Figure 2a, **Supplementary file 1**  cRNAs used for CRISPR-Cas9 knockout studies
Genes (94): USP40 MYSM1 OTUD7A VCPIP1 FBXO7 USP7 USP49 OTUB2 USP27X USP28 USP20 STAMBPL1 USP25 USP12 PSMD14 USP45 USP24 UCHL3 USP22 USP53 USP48 UBTD2 USP6 USP43 USP11 USP51 PAN2 UCHL5 JOSD1 PRPF8 USP26 USP3 USP38 USP32 USP18 USP30 USP1 UEVLD UFD1 USP4 USP14 USP47 USP29 UCHL1 USP35 OTUD1 USP13 UBL5 USP54 USP50 ZRANB1 USP36 CYLD USP42 USP34 USP8 BAP1 USP31 USP15 USP21 SENP2 OTUD6B OTUD7B TNFAIP3 COPS5 USP46 USP17L2 USP37 YOD1 USP9X UBR1 USP9Y BRCC3 USP39 OTUD5 UBTD1 USP44 USP2 USP19 OTUD4 UCK2 STAMBP UBL3 USP5 FBXO8 JOSD2 USP33 USPL1 PARP11 UBL4A MPND OTUB1 USP16 USP10

Column: elife-72879-supp1.xlsx-individual_guides-gene
Caption: because it was based on a historical understanding of the DUB family; Figure 2a, **Supplementary file 1**  cRNAs used for CRISPR-Cas9 knockout studies
Genes (8): EAF1 PTPN23 UBAP1 HAPSTR1 ELL ICE2 ICE1 HGS

Column: elife-72879-supp3.tsv--knockout_or_inhibitor
Caption: PSMD14 knockout was found to be similar to knockout of multiple other proteasome subunits (**Supplementary file 3**)  Full results for Connectivity Map analysis for CRISPR-Cas9 knockout studies
Genes (11): COPS5 USP8 CYLD UBL5 PRPF8 TNFAIP3 YOD1 USPL1 UCHL3 PSMD14 ZRANB1

Column: elife-72879-supp8.xlsx-Sheet1-putative_DUB_target
Caption: elicited by exposure of MDAMB231 cells for 24 hr to the USP14 inhibitor I-335 (**Supplementary file 8**)  Identifiers for small molecules used in RNA-seq screen
Genes (6): USP14 COPS5 USP30 USP19 USP7 OTUD7B

Column: elife-72879-supp2.txt--perturbation
Caption: for a DUB essential for proteasome function and thus, cell cycle progression (Figure 2e, **Supplementary file 2**)  Full results for gene set enrichment analysis for CRISPR-Cas9 knockout studies
Genes (9): YOD1 USP8 USPL1 TNFAIP3 PSMD14 ZRANB1 COPS5 UCHL3 CYLD

Column: elife-72879-supp6.tsv--DUB
Caption: table integrating all of these datasets is provided so individual DUBs can be explored (**Supplementary file 6**)  Full dataset integration results for integration of DepMap, CMap results, CCLE proteomics, and PPIDs
Genes (85): USP40 TNFAIP3 ZUP1 MINDY1 OTUD5 EIF3F PSMD14 USP32 USP19 PAN2 USP11 STAMBP MYSM1 USP6 UCHL1 OTUD4 USP21 OTULINL USP16 USP24 USP28 YOD1 USP4 USP3 USP22 USP7 JOSD1 USP37 USP1 OTUD7A UCHL3 USP53 USP51 USP46 OTUD6A USP13 PRPF8 MPND VCPIP1 USP9X USP18 BRCC3 USP25 COPS6 MINDY4 ZRANB1 USP33 BAP1 USP43 USP44 USP34 USP38 EIF3H CYLD USP14 USP12 MINDY3 USP54 USP36 USP5 OTULIN OTUD7B OTUB1 USPL1 USP15 USP42 PSMD7 COPS5 USP2 OTUD1 USP48 USP20 UCHL5 USP10 STAMBPL1 USP35 OTUD6B ATXN3 OTUD3 USP50 USP30 USP47 USP8 MINDY2 USP39

Column: elife-72879-supp6.tsv--DUB_HUGO
Genes (74): UCHL3 MINDY1 USP4 USP30 OTUD7A USP24 TNFAIP3 MINDY4 UCHL1 CYLD USP10 JOSD1 ATXN3 BAP1 STAMBP USP16 USP46 OTUD1 OTUB1 USP47 USP14 USP38 USP1 USP5 USP20 USP7 COPS6 MPND STAMBPL1 OTULINL USP9X PAN2 PSMD14 USP8 USP48 USP54 USP3 MINDY3 USP43 USP12 USP15 OTUD3 OTUD6B OTULIN YOD1 MYSM1 USP28 USP36 EIF3F COPS5 USP13 OTUD7B USP39 USP32 UCHL5 USP42 VCPIP1 EIF3H USP53 USP34 USP40 MINDY2 ZUP1 USP11 USP51 OTUD5 USP25 OTUD4 PRPF8 PSMD7 USP22 USP33 USP19 BRCC3

Column: elife-72879-supp6.tsv--CMAP_Gene_Name
Genes (2338): RBP4 LSP1 COX5B ARGLU1 TSC1 OGFOD1 RICTOR CCNL1 VGLL4 ANGPT1 CAMK2D ALDH1A1 FDXR CLK3 RELA RNGTT CARD11 LHX8 PLEKHJ1 MRGPRD ATP5F1C CYCS ZFP36 VAMP7 PCGF2 TSPAN4 ETNK1 CCNC EGFR GNG8 NCF2 CHMP6 RPS6KB1 PGD TRAF6 HHEX RIPK4 FKBP3 SMURF2 ZNF274 GABPB1 A2M ABHD2 CDK10 TXNRD2 BCKDHA P2RY6 ADAR VPS28 FOXN3 SMAD2 SLC5A6 FEZ1 HSPB1 ATP1A3 RRAGC PTTG1 KISS1R NFKBIA GALC OXCT1 GNB2 GPR61 CASP10 TBCB UTP14A SNRPA NADSYN1 RYBP GFPT2 CTNNAL1 FBXO5 MEX3D HMGN5 PHB2 RFXANK ADCY5 CA12 PLAU TNFRSF12A RNH1 CAPG PREP DUSP14 ZNF281 BMI1 LIG1 ZNF585A MYLK HSF5 CISH CYP20A1 ERGIC1 S100A4 HLA-A MAP3K7 ORMDL3 ALDH2 LMAN1 PNLDC1 VRK1 SMARCE1 NDFIP1 NAMPT TFAP2A ACADSB DUSP22 RAP1GAP FGFR4 TGM2 LTA4H HMGCR UBE2A VPS26A POLG CNPY3 ZNF611 EHMT2 PTP4A3 DUSP28 CSNK2A1 UGT1A1 HSPA1B ZBED1 CDC42 PREB MSRB2 FAM120A PSMB5 NXF1 ENOSF1 TP53BP2 SETDB1 TCIRG1 IKZF1 CRELD2 CHUK ZNF625 MAP3K14 PPP2R5E GSDMB PBXIP1 POLR3K CALR KIF9 ID3 RPS7 HSD17B7 MBTPS1 PDHB ARHGAP35 CDKN2C TSC22D1 CBR3 IL13RA1 EIF2S2 LIN28A GPRC5A SRRT JOSD1 CEP57 NDUFV1 H2AZ2 ARHGEF2 CAPNS2 GART RCCD1 SPRY1 GPR161 BAG3 FAM114A2 OSR2 IDH3B ERF RNF11 CIAPIN1 CTNNBIP1 ISX NSD2 MTTP CDK19 PANK4 BLTP2 NDUFC2 NDUFB7 ILK IGBP1 CHERP MAT2A CCL2 DRC8 MXD3 AHR EIF2AK2 SUCNR1 PXN FUS ABCF3 UBAP1 PKD1 ZNF610 ZBTB25 SMURF1 ME1 RPF1 MMP2 ZNF212 AKAP1 USP16 MAGEA10 WDR6 GRPR MECP2 SMAD1 CEACAM6 PACSIN3 CTCFL FGFRL1 GPR146 IL15 IGFBP6 ZAP70 EGF POLR2K TRIM32 TFDP1 GNGT2 FOXP3 ELAVL1 BUB3 ABCB6 CTSD BNIP2 GTF2A2 GRIN3A SOD2 DYNLT3 IRAK1 RBMS1 CBX6 TCF7L2 MRPL18 FURIN GCK UGT1A3 RHOB LEF1 B3GAT3 DHFR CALU KRT19 S100A11 JAG1 TXNRD3 EDEM1 DERA POLR2A RBBP6 RUVBL2 MAST2 TCEA2 PAFAH1B1 SLC30A2 E2F3 CTRB1 EBF1 EIF2AK3 S100A13 SMARCAD1 ZNF621 EPB41L2 STK25 PNPO PWP1 SYNGR3 CSNK1G2 BTBD3 CFTR KCNMA1 RNF145 SRM GLDC PRCP SNW1 PLK1 HTRA1 PIM1 ZNF32 POLA1 PPIH BATF3 ZNF8 ITGB5 G6PD ESD GLUL TXNL1 GPER1 RNF7 DMD PTPA BMP4 GNAI1 RPIA NDUFA3 CTBP1 SQLE CXCL2 GTF2B BCL7B KIF14 TRIM9 PTGS2 UVRAG NFE2L2 ARAF HOOK2 BATF DCLRE1B GNB1 GMNN MTERF3 ZNF133 RGS16 NNMT ZBTB14 EGFL8 CDK6 ILF2 PSIP1 CDK5 ZNF175 MGAT1 SIM2 SH3BP5 PLP2 MAGED1 LANCL1 RPS3A DIPK1A AKT2 EPB41L4B C2 SLC3A2 CORO1A PPIF PDHX LYPLA1 CALM1 SNX11 WARS2 KIAA0753 HLA-DQB1 TNFRSF6B CBX7 ANXA1 FANCF CTCF ZNF581 ATP6AP1 MAN2B1 MRPL12 ULK1 EED OXER1 MGAT4A SLC25A22 BUD31 UBE3A ACAT1 ANKRD10 COASY GLRX EIF1B PPP4R1 ENOPH1 UBE2D3 TNFSF4 ETFA CCND2 CYC1 KSR2 DPYD COPS5 ARPC1A ADRB2 PRNP ERGIC2 IMPDH2 GPR156 MDH2 MGST2 CREM MBD6 TADA2A PCMT1 IFNAR2 SMAD7 ACOT9 LSM2 STXBP2 PRKCQ PLA2G12A UBL5 HES5 HOXB5 IMPA2 ZNF85 ALDH1A3 NR2F2 NGRN PSRC1 NMUR2 MAP2K5 NAT10 OXSR1 IL15RA RAVER1 FGG GPR141 MYCN SOX2 CTDSP1 MALT1 ARAP1 ADRA2C AKR1C2 ZW10 GET3 MTRR NDUFS7 MRPS16 UROD G6PC1 ALDOA STK11 SNRNP70 MAN2A2 CASP14 ERAP2 HDAC1 NFKBIL1 OSGEP VEGFB PROC CD24 GNG5 ZNF707 CHMP4A ESR2 PCCB PRKACA BRAP APOC2 DDX5 ASH2L BRD4 PHF23 ASF1A SLC1A5 GCLM BRD3 FKBP4 LYN RALA PTPN12 EGR1 TMEM109 SOX4 DAPK1 PGM1 KIF5C ANAPC5 SIRPG SMOC2 ZBTB24 LMO4 HLA-DRA CEBPD BLCAP ZNF653 PSMD5 RFC1 ZNF180 PGRMC1 MAP3K5 CASP7 ZNHIT3 MYL6B ATG12 SMG7 DHCR7 NR4A2 JMJD6 SORBS3 SLC25A4 WDTC1 RRP12 CARMIL1 GRWD1 TMED9 PA2G4 NAT1 ZNF22 HEBP1 ZNF213 AGPAT1 ZNF680 IL1RAP PHF13 WTAP FBXL12 YES1 VEGFD INSIG1 P4HA2 XPR1 CDKN1C IKBKG LMNB2 DUSP1 LDHA TIRAP TNFRSF19 BAD CLOCK NUCLEOLIN MRGPRX4 SRF ITPK1 BTRC PBK LPXN FBXL19 GIPC1 GSR RAB5B AMDHD2 DLC1 CLPB DCXR TKT C1QBP MAPK13 SRP14 MDH1 TCEAL4 FOXP4 SLC16A6 LIPA ABCA1 ASGR2 HMG20B THAP12 POLA2 SNX7 CAMSAP2 HARS1 ZNF626 CAPNS1 TCFL5 HAT1 STAT1 DAG1 PYGL DDIT3 ZRANB2 PCSK9 CD2BP2 NUP133 DTX2 ZNF365 SUPT4H1 POLR1C IRF3 ZNF182 HDAC5 UBE3C RHOC TRAF2 AOC3 IGFBP4 CDX2 DGKA METRN PPIE SMU1 DOK4 PHF19 HOMEZ CPSF4 F2RL1 CNOT7 PLA2G2A MTF2 CDH1 TRAF4 METTL4 BLM E2F4 TIMP1 ESRRA MRGPRX3 BNIP1 NRIP3 CAMLG CCNE2 CHIC2 TNFSF13B MYCBP2 ANKRD49 ZNF277 TUBB4B SSBP2 MYLIP FKBP1A PPP1CA YBX1 GGA2 ACY1 RDH14 GGT1 PHKB APOBEC3H CCNF NPSR1 GATB MBNL1 CLPX SLC39A8 LPAR6 RHOBTB1 ITGB4 RPS3 NLK KCNQ1 ZNF559 KEAP1 S100B ATP11B RBM15 RPS5 HPD HOXA10 OR52B2 SLC7A5 HAVCR1 DLX3 TRIB3 TNFRSF18 ZNF790 CEBPB CHCHD7 GCAT PAX8 CTPS1 SP140 RFC5 RBX1 GPR137 HIF1A ACD HOXC9 NDUFC1 UCHL1 HDAC11 DMAC2L TLCD3A OGG1 EIF2AK1 RAP1A LAGE3 RRP8 RXFP1 BLMH SLC12A2 ATRX RASSF2 MRGPRF HEXIM1 SLC35B1 HEXB CES2 NELFE IRF2 PPARGC1B ATG3 CNOT3 ZNF395 UBE2E3 PIAS4 KIFBP ATF1 ILF3 PNKP EHF TANK EHHADH RARRES1 VCP PSMD1 ETV1 NUP88 RAB3GAP1 KARS1 RPS6KA2 EIF3H CD55 CAD HOXA1 UBB TEX10 GPC1 GOLIM4 TRAK2 TWIST1 H2BC21 INTS12 BCL2L1 PRLHR HOXA2 MMP7 AIMP2 APC IL12B USP47 ALAS1 LONRF2 ZNF451 PCNA ADAM10 IGF2R PPARD GDPD5 MEOX2 VN1R2 KCTD5 FGFR3 TXNL4B ACLY DFFB MAPK12 NR0B1 ARHGEF5 CSNK1A1 ELK3 BLVRA NF1 TMEM11 ANXA5 PAN2 PRPSAP2 BAG6 CHRM3 SOCS2 UGCG NRBP2 PRSS23 IL4R OAT SS18L1 INPPL1 COX7B NRG1 UBE2C SUV39H2 CAVIN1 IFI16 GPR83 ZBTB35 F12 DMTF1 DENND1B VDAC1 STK38 SOAT1 NRIP1 ZNF555 GPR107 HLA-DMB TM7SF2 PAX6 MAPKAPK2 HUS1 SIAH1 HADHA HIC2 GTF2A1 COX5A CLEC16A ATF6 IL10 NPBWR1 ABCB1 FASN MED1 CDK16 SYPL1 PSMD3 TYRO3 TRPM2 PJA1 POLE2 BTG1 NET1 MYL6 BAG1 ZNF586 YTHDF2 CEBPZ CHRAC1 MIF VRK2 SRRM1 UGP2 PPP3CA COL4A5 NKX2-1 ZNF296 RAD23B HEY1 SKP2 SYT1 CCP110 RUFY1 PDPK1 ETV5 TRAM2 ADAT1 UBE2J1 PRAME BIRC6 NFKB1 ARPC4 PFDN2 PLK2 HYAL2 VAV3 RAN CCL20 FKBP14 MSRA CEACAM1 TLR5 USP20 ZNF791 PLOD2 RAB1B E2F6 HS3ST3A1 PPP3R2 DSE RBMX NDRG1 CYB5A C2CD2L IFNG ADGRA3 NMRAL1 GPR78 CDCA7L STAT3 ZNF263 ENO1 CTNND1 ZBTB18 EIF2B2 TERF2IP CPNE3 IGF2BP1 MGMT KYAT1 BTG2 TFF2 PAPSS1 RXRB DHX8 OLIG3 SCCPDH BACH1 RUNX1 GNA15 RAB23 PIGA FOXJ2 CAPSL BIRC2 RNF5 ALDH3B1 ASNS POLR1A POLR2D BIRC5 PDGFRB MCTS1 ABL1 SPIC MCM3 ATP5F1B ATG4A SNRPD1 HACD1 KDM4C GSTP1 TFPI FOS ZBTB49 ZFYVE19 MXD4 FOSL1 ADORA2B ZNF77 ICAM3 SESN1 G2E3 INSR BACH2 NPY1R BCL10 MAP4K3 CHAF1B SLC25A6 COL4A2 CD99 ATP2C1 RXFP4 FSD1 TFF1 CHMP2A EXT1 SNCA PSMD2 WASHC4 GCDH ELF4 RPS9 NDUFS4 LGALS1 RHOA ASF1B SPRED2 DUSP4 VKORC1 CLK1 MTA1 RFX5 PARP4 YAF2 LRRK2 RAB27A CREB3 CASP2 GPR65 TRIM13 AKR1C3 ZNF629 DHCR24 TMEM174 RNF125 PCGF3 ANP32E OAS1 SIX2 MKX TPMT KLF7 AGO2 FOXO3 CDKN1A PIN1 DNMT3A POLQ HSPD1 TSPAN8 EZH1 HMGN4 LPAR2 ACADS HORMAD2 GPR151 HMGN3 CDC42SE1 NOSIP ZNF449 SRSF8 RASA1 SLC39A6 TIMM22 PRMT2 PRKAB1 ZNF546 HSP90AB1 COG4 CXADR IL13 FTH1 EIF6 WNT10B L3MBTL4 WFDC2 UBE2D1 PROCR LRRC32 ZNF74 P2RY2 TP53 CLTC POLRMT CASP8 LRRC18 IL2 PCDH15 ENPP1 FOSL2 GMEB2 GMDS OPN4 TYMS HOXA5 GRB10 TUBB3 HDGFL3 EBP PRKCE ATF4 CASP9 GCH1 EPHA2 DNPEP PIPOX NR0B2 INS JUN TPM1 GMPR2 APBB2 ATP6V0C CASC3 EBNA1BP2 FAM20B DACH2 SCMH1 NEK4 ZC3HC1 FUT2 SMYD3 GABBR1 ERAP1 ZRSR2 RIOK2 PPP2CB CHAC1 HTATIP2 ZNF385B TSHZ3 MMP1 SIK1 FTSJ1 SF3B1 ATXN3 ICMT ULK3 LRRC41 G3BP2 AKT3 CHD8 PRKACB UQCRFS1 PXK ARHGEF12 ZNF561 IMPA1 GPR31 PMAIP1 PRKAA1 GYG1 P2RY8 HERC6 PER2 FST GABRG1 CALCOCO2 MSH6 DHRS2 PC GPATCH8 SIAH2 CARD9 CEPT1 CASD1 AFG3L2 UBQLN2 PKN1 CFB CREBBP ARHGAP1 SLC25A14 HIF1AN UGDH IDH2 POU2F1 TFE3 AFF1 TATDN2 HOXB4 MTAP RXRG ZBTB46 PAK2 ITFG1 PLA2G12B NSD1 RSU1 ABCG5 PML ABCC4 MCM8 CDK11B SCARB1 NR1D2 SLC35F2 STK38L GATAD2B CDC7 AXL ADGRG5 NUP62 TAB2 TOMM34 FDFT1 EIF4EBP3 EPS8 SWAP70 PHB1 SCP2 BUB1 FYN PDLIM1 HMGB3 ATG4D ATP6V1D EYA1 MAT1A GNAS NNT DGKH CREB1 TBC1D31 GSTT1 TOX2 ABCC3 PPP2CA RABGGTA ERO1A GPR26 POU5F1 FIS1 ZNF517 XPC CREB3L1 EIF5 XRCC6 ZNF268 BBS9 HMOX1 GNAQ NTSR1 CD320 APP NUDT6 DAXX ARPC3 FUT1 SLC25A46 SQOR TAL1 ROCK2 NF2 METTL1 KYNU NISCH LACC1 ALG9 CTLA4 TAOK3 MBNL2 ITGAE NKIRAS1 PIK3CD SPARC TNPO3 LAMTOR3 MORF4L2 CYP24A1 PPARG NGFR GPR152 APOB EMD NFIB PPP1R8 SLC16A3 ROS1 AP1B1 DHX29 TOP2A ID1 MEIS2 MBOAT7 IP6K2 STAT5A HGS SKIC8 TGFBR1 NUDT9 JADE1 KLHL9 HYOU1 IDH3A LRSAM1 PTGFR RFC2 LHX4 MAPK1IP1L SPAG4 TRIO NONO PRPF4 FASLG AKT1 FLT3 TOLLIP CALML6 UGT1A9 KLF6 MEF2A BICRA NKIRAS2 MPL CXCR2 NDUFA13 SF1 SLC7A11 RAP1GDS1 YTHDF1 UNC13B DCK CA2 RGS4 CASP3 ZBTB5 BUB1B CLCN3 FBP1 ALDH6A1 SET CDK8 CSNK1D PPIC PIK3C2A TMEM50A ERH TCF4 UBE2K FTCD ELK1 PEX19 TNFSF10 YWHAH IQGAP1 PRKAG2 MAP2K6 EDNRB ZNF490 TRA2B NAE1 FABP4 TRIM38 ENTPD6 SCUBE1 TM9SF2 KLHL21 AATF NUCB2 ABCA5 SLC3A1 PCBD1 SMC1A PISD ZGPAT ZNF318 SRC CLIC4 BAMBI TNFRSF1A WASF3 LZIC FGR IFI30 AIRE CDKAL1 TBL3 PMM2 NFRKB PRKCA LPL KCNK1 GPR139 AXIN1 OAZ2 ZNF786 CDK4 LDLR FGF2 GGCX FGFR1 VARS1 CELSR2 TLR8 GNB5 CDT1 ZNF519 AGO1 PHGDH SIRT7 ATP2A2 PLCB1 LSR NT5DC2 GM2A HSPA5 PAK1 TARBP1 GPSM1 EPHX2 MAP7 OXA1L ASRGL1 STAT5B PRR15L KBTBD2 CARD10 XPO7 ELL3 ELP1 H2AC6 BTG3 HSPA2 YKT6 ZNF136 MGLL RNMT LCN2 RSPH1 HIPK1 SCAP SFPQ ATP6V1F ADORA2A DIABLO GPR82 PLCG2 PIH1D1 PEX13 ETS2 NDUFA9 PRDM1 TNFAIP1 EXOSC4 AXIN2 GPR174 ZBTB45 ECHS1 GPSM2 MTA3 NTRK1 SH2B3 COQ3 SSX2 LSS FBXO11 IMPDH1 ZNF543 CRY1 YARS1 LTBR AP2M1 NPEPL1 RNF123 IGFBP5 RBPJ CCT8 LASP1 PXMP2 WARS1 FOXR1 MED28 ATP5MG WHR1 SATB2 ST13 SERTAD3 BDKRB2 SRSF3 CXCL8 HLA-DQA1 USP7 CELSR3 ATP5PB ERCC1 RBM34 PSMB7 NT5E TAF5L RND3 PSMA5 SHB CTSB SOX10 KLF4 DUSP9 PSMA8 SQSTM1 NVL COPZ1 DVL2 ZNF112 ZNF562 NSFL1C OTX2 SYNE2 STK16 DNAJB1 LYZ PSMB9 ATG7 JUNB HNMT GET1 ITSN1 SRSF4 IFNGR2 TMEM131L WEE1 MTSS1 CLK2 HMGB4 ACTB CERS4 ABL2 IRAK4 DROSHA IL2RB F11 ANXA7 HOPX RNF138 CNOT4 PUF60 BAZ2B DYRK1A MTFR1 NIT1 ATP1B1 IRAK2 NCAPD2 BRCA1 RBKS FFAR4 GRK6 POU2AF1 BLVRB TLE5 KIN INPP1 RASD1 CTTN VAPB TSLP TSG101 CBFA2T3 MYLK2 HNF1A PITPNA WNT5A CASP4 PTMS ABCB7 TSC22D3 HMGCL JAK2 QPRT APRT CD19 TRAPPC6A MCM5 SMARCD2 CD14 NOS3 BCKDK MAP3K8 NFIL3 DVL1 POU5F2 RIPK2 SENP6 GPR34 PRKAR2A ANKRD55 ZNF331 BCL2L11 ASAH1 MSH5 HNF4A CHD1 VEGFC MLH1 RORC F7 C2CD5 KLF3 KNG1 CXCR4 PQBP1 RNPS1 KDELR2 RPS27A EIF4E TMEM97 PVR ATP6V1A EFCAB14 RNASET2 ZNF597 ZNF138 ZNF300 KIF2C PSAT1 C1QTNF6 POLR3B PCSK7 BNIP3 POT1 ZSWIM2 GIT1 HES1 TEAD4 MPZL1 RAE1 KDM5B IL6ST USP12 NDUFV2 HPN KDM4B ALG2 TCEA1 BMPR1A ING2 ERG VEGFA XPNPEP1 ZSCAN1 MYCBP DAP MCOLN1 TBX2 HBE1 HSF2 LIPH PBX1 LIPT1 TRAF5 SLC22A23 NRBP1 CYP51A1 SMARCC2 ISOC1 POLB DICER1 TK1 ZNF692 FAM3C EPHA3 TIMM9 HK1 DNAJB12 EXOC2 COPA ENDOG ABCA3 SULT1A2 IL23R CDO1 TTK CDK2 PAQR7 PABPC1 RAF1 MMP14 EIF4EBP1 PLAAT4 HSD17B11 EEF1D TP53BP1 TRAF3 LSM5 PSMA7 ZMPSTE24 HOXB7 PSMA1 RET CD83 ZNF217 DDB2 ATP5PD ZNF200 PHF5A DGKD SPP1 NDUFB2 DDB1 POP4 CASP6 DCPS RPS6KB2 MYCL GPX3 TRADD ANKZF1 SEC61A2 ZNF207 MAD2L1BP NUCKS1 ARHGEF7 ACSL1 EPRS1 SLC25A15 MED12L LIG3 HEATR1 PHTF2 TOPBP1 TRIM16 STIMATE IPO4 CALM2 HPGD BID PRPF6 PAK4 UBE2L3 TLR4 IDH1 IGHMBP2 APOE SAP18 SIRT3 USP6NL RFX4 ORM1 SNX6 DNAJB6 GSTM1 MTHFD1 ACKR3 CRADD UGT1A6 NDUFAB1 COQ8A SIRT1 GFOD2 POLR2F TXNIP BPHL EVL PLA2G15 NPDC1 IL12A PTK2B NDUFS6 PTS ADGRF4 PAQR8 TJP1 SMAD6 ATIC MVP CIAO3 ADNP2 CFLAR TAF15 ASAP2 PDE4D MEGF9 IRF5 PSMA3 OR10Z1 GPR179 COMT NRP1 HOXA6 HOXC4 GAS6 SERINC3 ZNF689 PLK4 PLAT CSF3 NOTCH1 TIMELESS LSM6 SRPRB COBL SMS YWHAQ FDX1 NUP93 CAMK2G NOX1 ZNF143 ABCF2 GPR176 RPL7 ARFRP1 STX4 SLC1A1 CLASRP AKAP8 GGH CD40 IL21R CASK MAP3K4 PRKAA2 ADSS2 WT1 SLC38A2 ZNF502 LAP3 IFRD2 IL5 GOT1 PRKAR2B UBE2L6 TSN ITGB2 CBLC GPR158 CIRBP PDLIM4 DNM1 FAIM FOXO1 SPECC1L DCUN1D4 EIF2B3 TNKS2 SLC27A3 WNT7B POLR1E NR3C1 DUSP6 ZNF669 POLR2H CD44 TXNRD1 ESPL1 FLI1 MOK TXLNA EWSR1 FABP1 TYK2 TNF CCT7 TTC3 RELB GSTZ1 ATF3 CARS1 CTNNA1 ALDH3A2 ZFX FDPS HPRT1 CERK CCDC92 DYNLL1 GPR37 LHX3 P2RX4 JADE2 FOXJ3 LRPAP1 GJA1 PPAT CAPN1 PTEN CAT STAMBP SPR GLI3 G3BP1 SMARCB1 TRIM24 NMI GPR62 ETFB IL1R1 NPM1 GHR TASP1 GMEB1 TNFRSF10A IL13RA2 LAMA3 SLC25A5 RPN2 PASD1 RBBP8 RIDA PCK2 LAMP2 CDC20 TIMM50 AK2 LPAR5 CCNB2 UFM1 SACM1L GRN LCMT1 MASTL ABCC1 TOR1A PSMB1 POLR2I MEST HDAC10 SPRY4 PAPOLA HSPB8 GPR4 SOS2 TBK1 TMED10 RRS1 PPP4C UCK2 CDCA4 EZH2 ZNF57 USP1 PEPD GFPT1 ADGRL1 YWHAZ GNAI3 ZNF92 CDC25B GADD45A NUMA1 ATP5F1A TLE2 CDK7 HDAC8 GUSB STK17A QRSL1 FECH ANXA2 PAFAH1B3 HSP90AA1 NUSAP1 TENT4A STAT4 NSA2 SPTLC2 TFAP4 USP9X SUOX ZNF462 IRS2 IFIH1 PSAP CRK RPL39L NUAK1 SMAD3 PPP1R13B HOMER2 IRF7 MRGPRX2 ARF6 SULT2A1 WNT1 ASCC3 TFG ZNF384 SPEN PDIA4 DYRK2 LGR4 CRYZ GATA3 ALDH5A1 CDA SEC14L1 PPOX ZNF548 PRKAR1B DDX39B CBR1 PLPP1 PPT1 IFIT5 CAST SERPINA7 LPAR1 ZFAND6 SLC37A4 MPC2 DCTN6 PRCC YAP1 RRAGA LAMB1 RARA WRN HOXA9 APPBP2 HCFC1 EIF5A VIM AKR1A1 MDM4 BHMT H2BC5 MPDZ RRM2 ADGRF3 ZNF787 PTPN4 ASS1 DENND2D PKIG MYBL2 CYB561 TBC1D15 SUCLA2 ALG5 HOXB13 GFUS RERG HAX1 ANG RBM6 PSEN1 IFNGR1 MAPKAPK5 AURKB F3 FAH ZMYM2 OPN3 MARK4 SLC67A1 POLG2 PRKAG3 PRKCB OVOL2 CLPTM1 FADS3 GPR19 RPS6 PTPN6 SIRT5 PRUNE1 NME9 ADCY9 SPA17 PPM1D RPN1 PIK3C2B RELN ZNF623 CREB3L2 ID2 ABHD4 UBA52 FOXA3 ATMIN APOH NDUFB6 ALDH3B2 PAH GATAD1 ZNF524 ZNF589 PNN MAGEB6 CPD COPB2 IFNB1 LHPP RYK ZNF624 RARG CTNNB1 TFDP2 AMBP STXBP1 UQCRC1 PSMD4 DLD GBA1 TCF7L1 SHMT2 KCNN4 TNFRSF10B RBBP4 ABCD3 BOLA1 MAS1L TRIP10 POLR2E IL1B PSMB10 KCNK2 RNF167 ITGA2 NAA50 PPM1B TCF3 ATR SOS1 CDH3 NDUFA8 GAS7 ZIM3 EIF4A2 IL2RA ERCC3 CCND3 GABARAPL1 NDUFB1 GPR119 HSD17B8 RTN2 HDAC4 PCM1 ACADM NFKBIB SP3 ZNF619 DDC IL18RAP WIPF2 PIP4K2B ACTN2 TCERG1 MLST8 ZBTB20 BCR HS2ST1 HLF STAM2 ARHGEF6 MAPK1 GPR84 TBX3 PIK3C3 IL11 KLHDC2 ERLIN1 FBXO7 DDX49 MRPS2 ZNF596 DR1 ECH1 ACBD3 RAB31 CEBPA ZNF366 BMAL1 NUDCD3 PTPN11 ALDH7A1 PHKA1 SOX3 PAF1 SOAT2 HSPA9 UBE3B GPRC5C PPP1CC ARG1 ARL3 TAF12 PGBD1 PANK2 THAP11 RAMP1 PRAF2 RPL22 MLLT11 BRPF3 VDR UNG SUZ12 NQO1 NEK6 ABCC10 TNFSF8 SCNN1A RAB11FIP2 PMF1-BGLAP CDKN1B CROT MAP2K2 PLA2G2C SUB1 ACAA1 ZNF24 SMO AK3 PFKL SMNDC1 STRADB PTGER4 GPRC5B IPO13 AP2A2 GALNS CSNK2A2 CANT1 TLE3 SCAF8 GPR35 AURKAIP1 PEX12 CANX TRAF1 ARHGAP9 LARS2 IGF1R PLS1 KLF14 ING3 MCM4 CDCA8 PSMB2 HSPE1 PTHLH GPR39 MICALL1 SNX13 PTPRF MB PPP2R3C TRIP13 GOLT1B PARP1 ANXA3 GTF2I TSC2 OXGR1 CTH NECTIN2 MELK TOMM40 PPFIBP2 BCAT2 PAICS TLE1 S1PR3 EAPP CLK4 HTATSF1 C2CD2 HOXC10 HSD17B10 CEP55 ZNF768 KLF5 OTUD7A TNFAIP3 TPI1 AKAP17A PLA2G4A HLA-DPB1 CCNE1 KREMEN1 RTCA SLC75A1 BCAR1 SLC2A6 DIDO1 NFIC CHKA HDAC3 FHL2 GAA PTPN22 MAOA CTSV AGO3 FCGR2A TSKU TSSC4 PPP2R1A SRPK1 LGMN STUB1 PSMF1 TMEM154 EXOC3 AP4S1 SLC16A5 TM9SF3 BCL6 GAPDH SLC29A1 PTPN2 ADGRA1 APEX1 AKAP8L INHBE DNM1L RBM15B UBP1 COG7 ECSIT PRP4K ESR1 PLPP3 RALGDS SLC1A4 MAPKAP1 PDIA5 ITGA1 SMOX UBR7 LRRC40 CYP1B1 PIK3R3 CAB39 CS SMARCC1 USP14 ADCY3 SYK TES PEX11A ZNF496 LIMK2 PKM AKAP13 ZNF195 FRAT1 GADD45B GPI PFN2 RPS13 ZNF134 KLRC1 ST7 PSMG1 SSBP4 ZC3H4 DNAJC15 TPD52L2 CEBPG UBC FANCA TCF12 GNAI2 MSX1 YBX3 YY1 MAP4K4 NFE2L1 SCRN1 SCAND1 TICAM2 BLOC1S1 VIPR1 RAB4A WWTR1 PRKRA FADD LRP10 ZNF785 PLAUR ABCB5 RUVBL1 NR1H3 GATA2 SC5D LARS1 OVCA2 NR5A2 DECR1 CSNK2B EIF4G1 BECN1 PAFAH1B2 NDUFB5 NR2F6 HSP90B1 CEP72 EXOSC8 ELOA PLSCR3 XBP1 SIN3A TAOK2 ATOX1 MED6 NDUFA1 SSX3 DDOST TERF1 ITPKA GCLC B4GALT4 CES1 PARN TUBB6 SENP2 ATP5F1D CCND1 TAF1B DNAJB9 BRAF FGFR2
